Paper: PMC12121346
Gene lists read by software from the paper's tables and supplementary files (Rummagene). Names were converted to human gene symbols, whatever the organism studied; row order is not kept.

Column: biomolecules-14-01549.nxml-Table_3-Hub_Nodes
Genes (21): RPS17, RPS16, RPS13, FAU, RPS23, RPS11, RPS27, RPS6, RPS9, RPS3, RPS7, RPS19, RPS5, RPS18, RPS3A, RPS8, RPS14, RPS28, RPS21, RPS24, RPS15

Column: biomolecules-14-01549.nxml-Table_3-Bottleneck
Genes (12): RACK1, MED1, CD74, CBL, EEF1A1, SRC, ACTB, RPS27A, EGFR, CD44, UBA52, STAT3

Column: biomolecules-14-01549.nxml-Table_5-HUB_Nodes
Genes (18): MAPK1, ESR1, PIK3CD, SRC, PIK3R3, AKT1, AKT2, PLCG1, MAPK8, MAPK9, PIK3CA, AKT3, PIK3R1, EGFR, TP53, MAPK3, PIK3R2, PIK3CB

Column: biomolecules-14-01549.nxml-Table_5-Bottleneck_Nodes
Genes (14): PRKACA, EGFR, PRKACB, PIK3CA, AKT1, TP53, PRKACG, MAPK3, SRC, MAPK1, RHOA, PIK3R1, PTK2, ESR1
